Paper: PMC12586172
Gene lists read by software from the paper's tables and supplementary files (Rummagene). Names were converted to human gene symbols, whatever the organism studied; row order is not kept.

Column: 44341_2025_28_MOESM1_ESM.pdf-10-Gene_of_Interest
Genes (12): CDH5, NRP2, TIE1, VWF, CD36, ENG, TEK, NOTCH4, PECAM1, ESM1, CD34, ERG
